Paper: PMC9601741
Gene lists read by software from the paper's tables and supplementary files (Rummagene). Names were converted to human gene symbols, whatever the organism studied; row order is not kept.

Column: genes-13-01757.nxml--Target
Caption: being tested in multiple clinical trials [90], with those involving solid tumours summarised in **Table 1**  Current clinical trials of novel and combinatory checkpoint inhibitor drugs for solid tumoursLAG-3TIGITTIM-3B7-H3VISTAICOSBTLA
Genes (5): ICOS, VSIR, CD276, BTLA, TIGIT
